Paper: PMC10894237 (part 15 of 23)
Gene lists read by software from the paper's tables and supplementary files (Rummagene). Names were converted to human gene symbols, whatever the organism studied; row order is not kept.

Column: 41467_2024_45902_MOESM10_ESM.xlsx-Tab3_GSEA_GMT_Gene_Set-Unnamed_228
Genes (91): SRD5A2, PSAT1, RAP1B, CHTOP, STK11, DELE1, EFNB3, XRCC6, PCYT2, GORASP2, BNIP3, MSTO1, POU3F1, ZNF395, NUDCD1, PHLDB1, PDE1C, NOP16, RIMS3, PPL, LSM11, TLR7, GTSE1, PPP1R14D, NEK8, HTRA1, FNBP1L, KCTD12, GRM5, MGAT3, EIF4G1, HEATR1, RHCE, TM7SF3, SQSTM1, POU4F1, XRN1, FOS, SH3YL1, PLCD3, TMA7, MR1, FGFRL1, NDUFA8, PCCA, ENTREP1, TMEM260, TSPAN1, AK2, KDM4A, NOS3, GLIPR1, ZNF420, SACK1D, PPOX, KIAA0040, CDC26, VIM, ELOVL2, TGFB1I1, WDR54, OPA1, MT-ND6, CAVIN2, CNRIP1, MRGPRF, ZNF283, HOXC6, TSPAN9, RASGRP1, RNF186, LGALS8, TSPYL4, CHEK2, PTS, TXNL4A, FZD1, PAX5, MMP24, MEAK7, CEL, ISL2, SLC16A1, TUG1, TUBB2B, MYD88, RNF113A, UFSP2, MYOZ2, BHLHE40, FLG2

Column: 41467_2024_45902_MOESM10_ESM.xlsx-Tab3_GSEA_GMT_Gene_Set-Unnamed_229
Genes (93): USP28, CHORDC1, SLC16A6, SPANXC, DELE1, NET1, DESI2, FNIP2, H4C4, NKX3-2, CAPRIN1, ACTR2, HINFP, ZNRF1, TNFRSF11A, GLIS3, NUF2, TSPYL2, SEPTIN11, SFXN1, WWTR1, TXNIP, RBM20, NUMB, PID1, TVP23B, SLC2A1, NPEPL1, CIAO1, KPNA5, STK32A, U2SURP, TM7SF3, MYH1, ZNF573, IRX4, MAP3K7CL, TRAIP, ZER1, STK40, ARPC5, VSTM2L, CANT1, TNKS2, FUT1, COL9A3, DTNA, JUNB, NEU1, ALDOA, NME1, NDUFB4, CCN2, MRPL45, STMN3, MATCAP2, CWF19L1, ANP32A, STK16, FMR1NB, PSME1, PPP1R12C, NMI, C3, LIN7B, GRM6, KIAA1549L, IL17RD, LRFN4, ZNF567, EIF5, ADCY8, MKX, SERPINE2, OTX1, GABARAPL2, FAM43A, PBK, IL18, KALRN, CDC27, MTMR4, TUBB, BAG5, PUSL1, CHST12, RAPGEF2, YAP1, YBX1, GOLIM4, TIGD1, PSME4, SPTBN1

Column: 41467_2024_45902_MOESM10_ESM.xlsx-Tab3_GSEA_GMT_Gene_Set-Unnamed_230
Genes (90): TNFRSF6B, RYR3, CIAPIN1, PDHA1, STX11, SPP1, TSPAN12, GDAP1, CCL2, UPF1, AMD1, USP4, ALCAM, FKBP7, NR1I2, TMEM154, NFIB, TTK, CHI3L1, STK17A, NAV3, ARIH1, EIF5B, TREM1, CREM, SHISA2, GSC2, IGFBP4, LPXN, ENTREP2, TMC5, KIF2A, H2AC14, TLE3, LGR5, FOXO4, NUFIP1, GMNN, NOL12, MSMO1, SCAF4, CYTH3, SREK1IP1, SYNE2, SLITRK4, RNF144A, PIK3R2, GNAI2, MYO1C, AP1S3, MT1E, FRMD4A, ZNF362, RASA1, TMEM230, TMEM45A, TFAM, CENPQ, TAPBPL, PPP3CA, LINGO1, TUT7, NDUFS3, SON, FNDC7, SORD, GSS, SLC19A2, HIP1, WDR27, FUNDC1, APOM, C11orf71, SIX1, PSMB5, YWHAE, SDC1, RTL1, CEBPB, HNRNPL, TTC1, NECAP1, CDC37, MUC5AC, KRTAP3-1, NEUROD2, TNIP3, P3H3, ZNF503, POP1

Column: 41467_2024_45902_MOESM10_ESM.xlsx-Tab3_GSEA_GMT_Gene_Set-Unnamed_231
Genes (93): SOX9, SDCCAG8, UTP4, PSORS1C2, YWHAQ, NFATC1, PLAU, APBB2, FUT4, GDF7, WSB2, SPOCD1, BOLA2, POLA2, WNT3, RYK, STK17B, CFAP251, IL1RAP, IFRD1, PCMT1, CEACAM16, FRMD3, TTC39A, NUP50, SRGN, NR2F1, PRCP, TTBK2, MYH10, CMKLR2, ABCB4, KRT1, EMP1, RACK1, CCL20, STING1, MIA, KIF14, ZNF185, MUSK, GALNT17, KCNK1, H2AC18, GSTA5, RASA2, CLCN5, FBXO32, PARP1, TRIM63, MDC1, AOX1, PRPS1, YPEL5, PTCH1, TIMM50, GLIPR1, NPTXR, SLC2A3, HEXIM1, CINP, PLA2G4C, DGAT1, UPP1, RNF19B, PDGFC, TRIP13, MT1F, HLA-C, WDR19, PBX1, DPF2, ATP13A2, SULT2B1, DEPTOR, TMEM121, RPL29, LMCD1, RFLNA, CSNK1A1, TOMM22, PRPF38B, CCSER2, TNFRSF12A, VAX1, PRKD1, FNDC9, SRI, CEP164, STC2, CDC40, HLF, GSTM1

Column: 41467_2024_45902_MOESM10_ESM.xlsx-Tab3_GSEA_GMT_Gene_Set-Unnamed_232
Genes (92): SIRPA, CDH3, AMMECR1L, ACOT9, EBF1, CAMTA1, GTSE1, AMFR, MAGEL2, NECTIN1, EHD1, WDR48, SLX4IP, WLS, NXN, CDC50B, EBNA1BP2, TMEM125, MT2A, NDUFC2, SIPA1L1, NFATC3, PTCH1, CYB5R3, ADGRG7, CTXN1, CDC42, UROD, FOXB1, SRM, HJURP, VAMP5, FBXL5, ME1, GSX1, BCL7A, ZCCHC17, CDC45, ACTL8, AQP3, TUBA4A, ENDOD1, WHR1, ORC1, LMO2, FCHO2, H4C6, RASGRF1, HLA-DRB1, SULT6B1, ID3, TMEM129, BIRC3, CKAP2, HYOU1, PEX2, SLC7A11, PXK, AP3M1, SORL1, CD52, SYBU, FRMD4B, WWC2, N4BP2L2, ADAM10, NDP, ZCCHC24, CDC25A, CNIH1, TSPAN2, SRL, NEBL, YY1, FAM25A, GALNT2, SLC35A3, TUBA1A, APOL6, PCNT, ZNF248, NEFL, OLAH, CD34, PAFAH1B3, NUP85, PLEKHJ1, YIPF3, IFI44, NDUFA8, MUSTN1, UTP4

Column: 41467_2024_45902_MOESM10_ESM.xlsx-Tab3_GSEA_GMT_Gene_Set-Unnamed_233
Genes (90): NSUN4, EDC3, SYT11, HNRNPC, ENO1, NTNG1, LTC4S, ACTR8, QPRT, YPEL1, PPP1R3C, SUSD1, TMEM129, PSAP, PPARA, IGFBP5, USP36, NOTCH1, NEGR1, CLMP, FASTKD4, EXO1, RBM3, MOGS, NPHP4, EFNB1, CKAP2L, ALOX5AP, DHX34, PRKN, TMEM132E, GPN1, SSTR1, GPR176, FUOM, RASGRF2, CDC45, CFAP299, MXI1, STK3, NUCKS1, EDN1, MICALL1, ERLIN2, TENT5B, MYBL2, NUP88, RBPMS, TIMM44, PTPN6, ADAMTS20, UBE2H, NFKBIA, GCLM, GMPR2, FOXB2, ASRGL1, SMC5, ZNF512, SCYL2, CAND1, TUBA3C, LRRN3, SPAG9, NFKBIZ, BICD2, LMO3, MTUS1, PRUNE2, PDGFC, FEN1, HMGA1, MMP12, GLI2, GSX2, CDON, BAG4, VAV2, TNRC6A, COPB2, PCSK6, GPR88, MAOA, CIT, MKNK2, HSD11B1L, DDX5, E2F4, GOT2, UBALD2

Column: 41467_2024_45902_MOESM10_ESM.xlsx-Tab3_GSEA_GMT_Gene_Set-Unnamed_234
Genes (90): ENOPH1, UBFD1, HNRNPK, LRRFIP1, FOXD4L3, PRDX6, NYNRIN, MRTO4, SFXN1, SSX3, RIN1, VPS37C, MXI1, SPTB, FNDC5, MAP3K20, FXYD3, RPL18, PARP14, GUCA2A, MYC, NIBAN1, ZNRF3, IER3, RPL4, RCN3, ZMIZ1, GHR, ARHGEF3, GPR39, CENPA, STK36, SLC38A6, NADSYN1, ST3GAL4, RNASE4, CAPN15, SC5D, JUNB, EIF2AK2, RASGRP1, KRT18, TET2, ASNS, LDB2, AMY1B, DDR1, ABCG8, GNA14, ADCY4, ALG3, PYCR2, CDC5L, RPL36, DCK, TLCD5, BTN2A1, NFXL1, PDZRN3, CIAO2B, LMO4, PLAU, NUDT7, HOPX, SMUG1, MN1, SYTL2, CKAP5, NDST1, POLR3A, PCYOX1L, SYT5, TNNC1, FAM81A, MYO9B, SORBS2, MAGEH1, KBTBD8, RANBP1, KRT8, ADGRL2, RRP15, POSTN, ITGB5, HNRNPH1, NUP93, VPS37A, AMMECR1, ATP6AP2, AACS

Column: 41467_2024_45902_MOESM10_ESM.xlsx-Tab3_GSEA_GMT_Gene_Set-Unnamed_235
Genes (88): MYB, SLC39A5, DICER1, YARS1, SPA17, WASL, LIMD1, OAS3, MTBP, SCG2, CLCA1, SYNE2, SLC2A10, SLC6A15, LRP3, PDE12, FUCA1, SPRY4, ING1, PERP, FADS1, PIK3CG, FANCD2, UQCRH, SYNPO, NXT1, SKP2, TRIM13, PCDH9, UBR4, ACSL3, NTNG2, GYPA, ZNF831, ANXA7, CLASP2, EPDR1, TACR2, NUF2, DNAJB9, NOB1, HNRNPL, FOS, DYNC2I1, FOXD4L4, PPP2R5C, EPB41L5, AKAP1, GLCE, GART, XPO1, TNNT1, HJURP, TMEM145, MED27, NSD1, SHOC2, GPR68, TNFRSF10D, PPP1R9A, FZD3, RASGRP2, CDC6, QPCTL, SCN2A, SYTL3, COPS3, ETS1, PEG3, MYO1B, ZNF160, RBM20, MAN2A2, SHOX, MYDGF, NPNT, HOMER2, H1-8, MAP3K7CL, PYGO1, IMMP1L, AHSA1, HPCAL4, STK38, CEP41, MMP3, GRPR, EPB41L1

Column: 41467_2024_45902_MOESM10_ESM.xlsx-Tab3_GSEA_GMT_Gene_Set-Unnamed_236
Genes (88): PRND, ARF3, KIF22, ZNF214, RNF44, NVL, CDK14, TAOK1, XRN1, SSU72, AMDHD2, SNX19, ZBTB20, PPM1J, ZCWPW1, SORBS1, ARLN, IDI1, TMTC3, CLDN1, NCF2, EMC9, TRIB1, ECM1, GAB2, CBFA2T2, FEN1, ZC3HAV1L, SPRED1, ADRA2B, BTRC, NOTCH2, CLASRP, SYNE1, BUB1, BATF3, FOXE3, PLPPR4, FANCL, MLLT11, MYC, FCGR1A, SLC12A2, MRPL50, PROX2, OGFRL1, PDRG1, RASGRP3, HSBP1, HPCAL1, TNS1, QSOX1, ERCC3, HNRNPU, DIRAS1, NEUROG3, CCKBR, HSPB2, ESF1, PHLDA2, NUDC, PALLD, CMC2, TBXT, GSTP1, TMEM147, SERPINH1, FSTL1, ACO1, UFD1, ELMO1, WDR45, ITGB7, H2AC25, SRD5A3, IQGAP1, STK38L, SELENOI, FXR1, HAO1, TMCC2, ATP2B1, OSBPL11, NLRP3, B4GALT1, CDC7, MZT2A, RBM20

Column: 41467_2024_45902_MOESM10_ESM.xlsx-Tab3_GSEA_GMT_Gene_Set-Unnamed_237
Genes (89): SLC6A15, FXYD5, CCNB2, H4C8, NBAS, RAB11B, SLFN11, CHTF18, CYLC2, FBLIM1, ECSCR, KIF20A, TMEM150A, TNFAIP2, TXNL4A, PAPOLG, NCBP3, PGBD5, HSPA5, NOTCH3, SNRPA1, ACVR2A, LZTS3, OSM, UBR2, DACT1, RNF128, ZNF614, IFI16, NEU1, ITFG1, ABRACL, STC2, VAX2, ZBED8, CLNS1A, OSR1, HCRTR2, SMAD7, NACA, TNS3, MAPK8IP2, FOXN1, CDC73, STK4, COL4A2, DPM3, MYCBP2, CCDC15, PDZK1, MAB21L1, IGFBP2, GALNT3, CSNK1A1, LEPR, ASH1L, HES4, RASGRP4, RPL27A, SGCB, GRAMD1B, CLU, STK24, CTDNEP1, SIAH2, DDX17, MMP15, CLEC11A, JAM3, ERGIC2, ZDHHC11, SEH1L, ZNF414, HJURP, POU3F2, PCLO, PELI1, SIKE1, UTP3, LPIN1, TCEA3, RPS23, HSPB2, TAF1D, UPP1, TMX4, ZNF337, HSD17B10, TSHR

Column: 41467_2024_45902_MOESM10_ESM.xlsx-Tab3_GSEA_GMT_Gene_Set-Unnamed_238
Genes (88): MYO10, ERO1A, SAMD9, OTUD4, STEAP3, MYH14, GAPDHS, DLK2, TRIB1, MCRIP2, PIAS1, TMEFF1, FOXR1, RNF152, JAM3, GHSR, ZNF483, GRN, ZBED8, ZMYM2, SPARC, TAF9B, SCN3B, KDM5A, TNS1, GMFB, CLGN, BTBD2, CDCA5, BMPR2, ZMAT3, HMOX1, WASF1, LARP1, PRSS23, ALKBH8, RELA, NLK, CTNND2, DPY19L2, ABAT, PRDM16, CLP1, LPL, H3-3B, TMEM25, FYB1, ENTPD6, TPM1, GLRX, PADI4, CALB2, AIG1, HEBP2, DAPK1, TRHR, RNF113B, ZNF557, GJB1, SLC25A51, SH3BP5, HDGFL1, SLC22A3, OIP5, ZNF367, NR3C2, WARS1, ENOPH1, NRN1, GREM1, KLHDC7B, DENND2A, RAB7A, TREML1, PEX3, FBN1, HSPA9, LAMP2, MGAT1, DCLK1, WDR82, NASP, WDR77, TAF1, KNSTRN, AHR, VCAN, GPM6B

Column: 41467_2024_45902_MOESM10_ESM.xlsx-Tab3_GSEA_GMT_Gene_Set-Unnamed_239
Genes (89): GNAI1, ZFP36, PAFAH1B1, TPM1, PGRMC1, FBXL3, POLR3H, BMP5, SLC39A14, NRTN, PSAP, ASTN1, GEMIN5, USP10, MBTPS1, CDH8, WDHD1, WNT8B, TMEM80, SLAMF7, CHCHD10, CENPK, GAS7, SET, CLPB, KHSRP, PIGN, IL10RB, MBNL2, RO60, SULF2, ASPM, ITGA6, GATAD2A, PAX8, NT5DC2, ZNF821, NEDD4L, CENPV, PLXNB1, POU2F3, GSTM1, WWTR1, STOX2, CCNE1, RELB, CCPG1, LRFN5, HSD17B2, PAN3, ELOVL6, IER5, ZNF395, CLN6, OXNAD1, ZNF385D, TAF1L, KLHL30, NPTX1, PGK1, HELB, NCK1, FOXK1, RAP2A, DNAJC3, ADAM28, ESYT3, ZNF667, RPS6, ZNF346, PFN2, FANCG, VPS45, COL1A1, FRG2, RCN3, TMEM138, ESF1, COMMD10, MYO1B, CDCA8, TEKT1, H2AC1, CYP1A1, PDLIM2, DCP1B, HSPD1, KLK3, NDC80

Column: 41467_2024_45902_MOESM10_ESM.xlsx-Tab3_GSEA_GMT_Gene_Set-Unnamed_240
Genes (89): MSRB2, STOX2, OBSL1, G6PD, ZNF384, ABCD1, PTH1R, MLLT3, H2BC1, F5, NPIPB6, TMEM9, RNF146, RBFOX1, CAAP1, SIPA1L3, MED20, CLSTN2, TRIM28, IER5L, ADAM9, GUCY1B1, SLC39A6, RPS6KA1, SDK1, ANKRD26, IMPDH1, PHKB, PAICS, TEX13B, TST, PSMC3, HMGA2, MSH5, AKAP7, ALPG, NDUFB2, SULF2, TBL1XR1, GAREM1, CCNE2, MAP3K20, APOOL, KRT80, ETF1, EEF2, NPPB, ZNF83, CLSPN, MIS18A, KCNAB1, ADAMTSL1, CDC42EP3, CDH5, STX6, IKBIP, PUS1, NIPSNAP2, SCCPDH, CARD14, HUWE1, SLC4A10, SERPINA3, CYTL1, FRMD7, SPOCD1, HS6ST3, TRIP6, DMTF1, LRP8, GARIN5A, GLRX, RBP4, GPR155, CASK, TAOK2, PALMD, TRNP1, MYPOP, PIPOX, RASA2, YKT6, BUB1, CCND1, MTHFD1, MYOM2, PAQR8, FBXO21, HP1BP3

Column: 41467_2024_45902_MOESM10_ESM.xlsx-Tab3_GSEA_GMT_Gene_Set-Unnamed_241
Genes (88): OAT, EVI5L, KRT80, CDIPT, LRATD1, ZFAND1, HYPK, OR8H1, RHOD, FSCB, TSPAN2, ARID3A, ATP2B4, ZFP36, NAA10, SLC9A1, GCSH, STXBP6, CMAS, OGT, IGFBP2, HTRA1, TSPO, PIK3C3, PITRM1, CALCRL, PARP9, GSC, NANOS1, ZNF84, DCP2, MIS18A, CELA2B, HOXB6, FCHSD2, EMP3, TPR, MMP27, TATDN2, PTX3, DAZAP2, SUZ12, TAOK3, NECAP2, POU6F1, GPD2, H4C7, MAF, TEX19, MTMR8, LRRC4C, HAS3, SLC38A1, CDKN1C, MARCKS, RBM15B, TNK2, TFPI2, ZNF488, SEL1L3, MTMR2, FBXO42, GABARAPL1, RPS6KA2, KCNA1, FER1L6, LSMEM1, HLA-DRB1, DDIAS, ZMIZ2, TRO, ECT2, PAK1IP1, DUOX1, MYH4, PRR5L, PITX2, ZXDB, LONP1, MARCHF2, NSUN3, GDPD5, SPATS2L, CD1E, KLF5, PAPPA, CLTC, POGLUT3

Column: 41467_2024_45902_MOESM10_ESM.xlsx-Tab3_GSEA_GMT_Gene_Set-Unnamed_242
Genes (86): LRRN3, PITPNA, HMX1, ISCA1, DEFB1, GFPT2, OPA1, CERS6, CDK5R1, ASH1L, SMCO4, FOXS1, HSPH1, GNAS, HOXB7, DNPH1, NCF4, HBEGF, FOXO1, JAML, LGI3, CDK1, TP53INP1, QSOX1, FUT5, CYB5R1, ZFR, PODXL, SLC16A3, STMN1, PAX6, SYNCRIP, SSR3, RPS6KA3, TMEFF1, NAP1L4, NEDD4L, DOCK5, FOXL2, UQCR10, SLC3A2, TAOK3, NFE2L3, VAPA, XPO6, THEM5, MZF1, MYLK, PM20D2, ADCY3, FZD7, ZNF891, GK3, CMPK1, ZZEF1, TRAPPC6A, EPCAM, HOXB6, CASC3, PHYH, MIOS, PHF13, SCAND3, NCAPD2, TUB, GRPEL1, SCAMP1, ABHD13, IARS1, CNOT9, PSMD8, PLAC1, LRATD2, RBM47, EXOSC2, AXL, PCID2, FCHO2, EXOC5, CAP2, FIBIN, MXRA7, MUC2, TEC, TBC1D31, SCD

Column: 41467_2024_45902_MOESM10_ESM.xlsx-Tab3_GSEA_GMT_Gene_Set-Unnamed_243
Genes (82): TEK, RAB4B, UBE2A, SLC14A1, POLG2, CNIH3, PDCD11, FER, OS9, TSG101, COQ8B, RPS6KA4, RAD51AP1, CNIH4, IGBP1, ZSCAN23, MAGEC1, CCDC43, ARHGAP1, MAFB, GFI1, COX20, ESM1, TRIM41, FUT9, MAK16, TIMP3, TAGLN2, SYT6, EXOSC3, HTR7, STYXL1, TAPT1, THY1, HOXB1, ZNF10, SLC9A1, GGA2, PTPN11, IRX5, SYT15, UBXN10, RBM41, HLA-E, SFI1, CDK11A, NAPRT, NPAS2, TCEAL8, RAB1A, PSPH, HDAC5, TMEM121B, TRIM22, SACS, FBP1, CNOT1, H2BC14, RSAD1, HDGF, CD36, NDUFV3, SHD, RCN2, HBA1, TAGLN3, GBP5, SMYD5, NFKBIA, PPP2R2B, RAB28, ADGRB2, UBE3D, BBOX1, MX1, TMEM41A, CDC25B, TUBB2A, TIMM44, SLCO4A1, DLG5, GNB5

Column: 41467_2024_45902_MOESM10_ESM.xlsx-Tab3_GSEA_GMT_Gene_Set-Unnamed_244
Genes (83): IRS1, HECW2, VXN, TXNIP, PAPOLA, NCR2, G6PC1, HOXD12, WDR6, TP53, KAT2A, TGM2, TOR1AIP2, TBC1D4, HSPA8, FAM162A, AKAP12, GJC1, RACGAP1, IP6K3, ZRANB2, STMP1, DCSTAMP, NICOL1, NHLH1, FGF5, JADE1, COL4A1, CNOT1, SYT11, CDK9, PSORS1C2, XYLB, GPATCH4, CD151, ZNF185, NFKBIZ, PPP1R3B, RBMS3, MLF2, EXOSC9, NAV3, RPS6KA5, ZNF608, CNOT10, REEP3, RRS1, FGF13, HSPA5, CASZ1, UBXN8, OSGIN2, VDR, OSBPL3, UPF2, MLN, ETV6, POPDC3, FGFR4, ZSWIM4, ATL3, TRO, GGCT, KPNA2, TESK1, GATM, TFAP2B, ALDH4A1, CDK2, HMX2, PDCD1LG2, COPS8, NPM3, IL21R, PCED1B, PGF, ILF3, CYC1, CDK2AP1, ABAT, COQ10B, PTBP3, SMAD4

Column: 41467_2024_45902_MOESM10_ESM.xlsx-Tab3_GSEA_GMT_Gene_Set-Unnamed_245
Genes (85): DYRK2, FGF18, CDK7, NR4A3, IMP3, TESK2, UBXN4, HOXB13, POR, THBS2, MT1X, PLAA, GJA3, NFE2L1, PI4KA, F2RL1, HMCN2, ANGPTL4, LRP6, SLC7A1, GPNMB, CNOT11, HDAC1, BMP6, FNBP1, IGF2BP3, GLI3, GRP, CNTNAP2, SENP7, ZPBP, MYOM2, ERP44, SSU72, PCDH8, ZC3HC1, CFD, SREBF1, NUTM2B, GABRA1, KIF5C, ZNF682, NNMT, MYO19, RPRD1A, AASS, ADAM19, RPS6KA6, SNRPB, DDX1, GLA, PDCD5, HEG1, EPHA1, ZFX, RGS3, TSPY1, LDAF1, ATP8B1, TSPAN33, COPS9, CASK, GPRC5A, SLC7A11, SPTBN4, TRMT10C, NBEAL1, DENND2A, HOMER3, YAP1, RXYLT1, BARD1, BCL2L11, OSBPL6, HKDC1, HRG, TCP10L, MAMDC2, IFT80, KCMF1, VNN2, TSPYL2, MAP2K1, POPDC3, LIG1

Column: 41467_2024_45902_MOESM10_ESM.xlsx-Tab3_GSEA_GMT_Gene_Set-Unnamed_246
Genes (84): PRC1, ARHGAP21, TXNRD1, DAZL, DYNLT2B, LPAR2, PCGF6, TMEM40, RGS5, SAMD4A, HRH3, B2M, GABRA6, H2AC17, CDK9, CYFIP2, KANK4, ID4, PIP5K1B, HSP90AB1, DCX, ANKRD10, ENDOD1, ABCG4, DNTTIP2, SCO2, RRAS, LHFPL6, STXBP5L, SQSTM1, CNIH3, AQP5, IMP4, OR52E4, TGFA, ODAPH, KAT2B, APOC1, NNMT, CNOT2, FGFBP1, NGFR, USE1, NFE2L1, PRPH, ZRSR2, OTUD4, KPNA6, LMO3, AURKC, HERC6, TRH, IFT43, PCLAF, OSBPL8, VSTM1, CBLB, MAP3K5, TMX1, TMED4, HSPB2, S1PR3, POU4F1, COX11, ZNF608, EPRS1, EN1, PSMC3IP, ULK3, COIL, H3C2, FAHD1, CDKN2C, RGS2, TP63, NCAPH, SGK1, PPCDC, GTF2B, ZSCAN18, VEGFC, SHQ1, PDIK1L, GJB1

Column: 41467_2024_45902_MOESM10_ESM.xlsx-Tab3_GSEA_GMT_Gene_Set-Unnamed_247
Genes (84): AEBP2, WDR4, OLFML2B, INTS1, GSTA4, DOCK10, PDGFA, ISCU, MAP7D2, HNRNPA1, POSTN, ADARB1, PKP1, TMEM62, NUDT6, RNPEP, USP36, BAMBI, FXYD7, NKIRAS2, RHOB, XBP1, PDRG1, RRAS2, NDST1, FBXW5, RRP1B, PCGF1, ZNF185, ZYX, SELENOT, CDT1, TPM4, KYNU, STX6, PPBP, PCNX2, GTPBP2, PLPP1, TEX2, CDC34, COLGALT2, METTL8, FOXRED1, PGPEP1, TFPI, UPK1A, CNOT3, COL4A1, GAGE1, DHX8, GRSF1, SLC2A10, MRPL3, ENOX2, PARP4, UBE2D4, PIWIL2, NABP1, NEFM, CTSH, GK, SORT1, MELK, ANKRD13A, TBCA, IFI16, TGFBR1, DNMT1, AKT1S1, ZNF672, SPP1, KIAA1549L, HHIPL2, DPT, METTL21A, KCNS3, PON2, FIGNL1, HTN3, DMPK, NCR3LG1, USP14, PLK5

Column: 41467_2024_45902_MOESM10_ESM.xlsx-Tab3_GSEA_GMT_Gene_Set-Unnamed_248
Genes (81): GPD1, CCPG1, URGCP, TNS3, EIF4G1, SELENON, PPIL1, ASCC3, PPM1H, MFAP3, SF3B1, PEF1, LGALS9, NME1, SIRPA, CSTA, ADA, FITM2, FAM162A, ZBED2, COA5, NLGN1, ELFN2, PASK, BLCAP, TFAP2B, ZNF337, LZTS1, RPL3, GTF3C2, SOS1, PDE11A, CREB3L2, HIC1, ATG3, H2BC13, CEP15, ZNF287, BASP1, GAGE2C, TTC38, RRAS2, MAPRE2, RHOB, LETM2, FOXC1, RAB21, KDM5B, MAP7D3, RHOBTB1, NEDD4L, PTPN21, FUCA1, TNFRSF17, LRRC41, HLA-DPA1, FAM86B1, CLEC2B, CEBPZ, GLB1L2, INTS3, INSM2, TP53, DHFR, COMMD10, TK1, CDK10, PTBP3, GPM6B, HTR1A, RTRAF, BCAT1, TGFBR2, COPA, PDE3A, ZFYVE28, FOXN2, SLC71A2, TFPI2, FLI1, CYP1B1

Column: 41467_2024_45902_MOESM10_ESM.xlsx-Tab3_GSEA_GMT_Gene_Set-Unnamed_249
Genes (83): ZCCHC10, PPM1F, NFIB, IL13RA1, CIB1, PDIK1L, NOTCH3, EIF5A, CFAP97, FAR2, COASY, TMED10, PIGN, TRIB3, TM4SF1, SLC25A37, PNO1, CYP46A1, GLUD2, POGLUT2, EXT2, KMO, ANKRD27, TLE5, TGFBR2, RTN2, RANBP9, NFE2L3, MYB, NKX2-1, INTS8, MTFR2, RRM1, EML2, CENPA, DKK2, MAPT, SPIN4, SOS2, IER3, RPL35A, NUTF2, DCLRE1A, RILPL2, TNNI2, HTR3C, DNAJC9, ESRRB, COPS3, HR, PIGL, TIE1, IDH2, URGCP, NAA38, DSG2, PATJ, DDX4, CACYBP, HMGA1, CNNM3, HOXA13, COL6A3, FOXG1, TFRC, TNS3, CRIP1, GALNTL5, ECT2, SRSF8, ZFYVE16, ATP8A1, MAGED2, PATL1, GLYR1, RSL1D1, PPP3CA, KLHL40, PON2, FKBP11, NEU3, CRYM, NEFL

Column: 41467_2024_45902_MOESM10_ESM.xlsx-Tab3_GSEA_GMT_Gene_Set-Unnamed_250
Genes (81): BAHCC1, NT5DC2, CLIP2, RIN2, ZNF214, PHLDA2, COG1, H2AX, PPP1R3B, ABCG1, ZNF77, FMR1, COPS5, ARHGEF10, PRDM16, SRF, IGF1, USF2, GNG12, TRAM2, IGDCC4, CLDN6, INTS9, ZNF496, SIRAL2, SACK1D, NENF, TMEM40, SSPN, FADS2, WDR48, H1-4, TNNT1, CYP1B1, PLRG1, FMNL1, SLC8A3, MARCKSL1, MACC1, MDH2, PKN3, ZNF185, TLK1, CENPC, GSTM1, PKN1, PCBP1, ATP1A1, RPL38, H1-6, YWHAZ, BMP8A, ZNF618, HRH1, COQ8A, GALR1, DLG1, PDIA6, ZFR, H3C8, TIPIN, EHBP1L1, GRB10, HDAC2, DDB1, GM2A, NFAT5, JPT1, SHC1, GPSM2, PLSCR1, SLC25A10, PERP, COPS6, HMGCR, HTR3D, FLNB, TEX30, ERGIC2, MTPN, RBM6

Column: 41467_2024_45902_MOESM10_ESM.xlsx-Tab3_GSEA_GMT_Gene_Set-Unnamed_251
Genes (84): RNF122, COPE, CHST11, RPS25, CHRNA9, HS3ST3A1, UGT2B4, RPRM, CENPE, SMAP2, PILRB, CDCA8, MCAM, IPO13, NFIB, ISM2, FZD10, TMEM116, HDHD5, TSC22D1, TLK2, ZEB2, DIS3L, LIF, ZNF488, GLIS2, SHB, HERC6, ZBTB32, COG2, TMEM135, NCF2, ISL1, PGAP3, CDKL3, EFNB1, PCLO, RPAP3, PKMYT1, NFE2L3, NFIA, ALPK2, CHRM5, NTN5, IPO4, ZSCAN12, HGD, PTCD2, GKAP1, RAPH1, GALR3, GPC3, ATP1A3, CIAO2A, DLST, PAEP, PRICKLE1, USP39, FN1, TBC1D9, PPP1R3E, ITGA6, IDS, TPBG, ARL3, PLAU, SDHC, H2AZ2, PRKAR2B, GNAL, HTR3E, PDZRN3, DDX11, DNAI4, FEZF2, STX6, COQ9, PRSS36, ZBTB38, STK3, SPRYD4, IER5L, RPP14, COX20

Column: 41467_2024_45902_MOESM10_ESM.xlsx-Tab3_GSEA_GMT_Gene_Set-Unnamed_252
Genes (83): MYOF, STK38, NIPA2, EMC8, CYB5R1, KLHL6, DBN1, MEIS1, HTR5A, CLINT1, HSP90B1, NRCAM, MAT2A, GOLGA1, PRIM2, NOMO3, PHF6, ANK3, TMEM256, EXOSC8, GNG7, TSPAN15, COG3, FANCC, NDC1, FN3KRP, CXXC4, GRM7, CENPH, H3-4, LIMS1, NAA15, PHACTR3, RPRD1A, RAMP2, NOLC1, TPH2, NECTIN1, TNFRSF21, TNIK, S100A10, ADAMTS14, CLTRN, FABP7, HNRNPU, SWAP70, LYPD5, RASSF4, BDNF, RSPH1, FRYL, GNA11, GBP7, STK4, ACTL6A, AMN1, ISCU, CAPN2, VWA3B, SYTL5, NCOA1, PEAK1, POLR1H, XXYLT1, MON2, PPP1R18, KCNK1, NYAP2, OGT, WDR4, PLK2, MCFD2, OGDH, HLA-DPA1, LY96, RFX3, PRSS35, TCF19, CIAO1, PIK3R1, USO1, HSPA5, USP34

Column: 41467_2024_45902_MOESM10_ESM.xlsx-Tab3_GSEA_GMT_Gene_Set-Unnamed_253
Genes (83): OSBPL5, SSTR2, TSEN15, ZC4H2, JAKMIP2, PHACTR1, NCOA1, ELOVL6, FBXO9, SPARCL1, ZNF106, GAREM2, FOXP1, PXDN, NUTF2, FRMD6, GNPTAB, TNK2, PREP, ITPR1, TMEM168, RGS17, ORC3, PLK2, PLD3, HSPB6, FGF5, SGMS1, PODXL2, ZC3H7B, NRGN, NPIPA5, CDCA3, PDE4D, CPD, TRPV2, ISG20L2, POLE2, RPS10, TACC1, PM20D2, HLA-DMA, GCG, KIF21A, BTG1, PHEX, STMN1, CORO1A, PELO, TMEM79, SPATA13, PSEN2, MPHOSPH6, FARSB, PDLIM5, SH2D5, NLRP2, HEATR6, LETM1, TCAF1, ZMYND11, NOG, MFAP4, EPHB6, PRPSAP1, CENPK, RAPH1, HOXB6, TTC39A, MAGOHB, CALD1, SCARA3, TGS1, HTR6, COG4, NR3C1, SERPINF1, SAT1, QTMAN, MID1IP1, RGP1, CHKA, AARS1

Column: 41467_2024_45902_MOESM10_ESM.xlsx-Tab3_GSEA_GMT_Gene_Set-Unnamed_254
Genes (84): COPZ1, MND1, UHRF1, ZSWIM6, GNPTG, GMNN, L1CAM, PDLIM5, BIRC5, KANSL3, RPS14, MYO15B, H2AC14, TMTC4, COG5, MRPL3, SLC32A1, HSPB7, GPHRB, NEURL3, NR3C1, GDF15, FARSA, IDS, WDR90, PSEN2, IAPP, GCM2, FSD1, TAB1, SLC2A13, BACH2, CTBP1, RSAD2, TBX15, ZFP41, ANAPC5, CPSF2, NOPCHAP1, RHOQ, KMT2C, DLGAP1, SYNE2, TP53RK, PNPT1, CDKN1C, YIPF4, SATB1, AASS, PSMA1, CHGA, CAT, CENPN, PARP9, ETV7, PSMB2, PIK3R5, SDHAF4, UBE3A, AFF2, MMP1, OSMR, FASN, TSPYL2, TMEM47, EGR4, TSPAN2, TSN, LARP7, TGFB1, TCTN1, TOX3, KIAA0319, BST2, ERO1A, ZKSCAN8, PFAS, SLC26A6, MAZ, ERI2, ZNF527, RNF113A, RRP9, GPR107

Column: 41467_2024_45902_MOESM10_ESM.xlsx-Tab3_GSEA_GMT_Gene_Set-Unnamed_255
Genes (85): ENC1, PDSS1, SPTB, DRAM2, PARD6G, POC1A, CRKL, ALX4, CAND2, PFDN1, GOLGA7B, RTP4, TSPAN8, PRMT6, HTR1F, PARP12, PIK3R6, PDLIM2, TRIM55, REPIN1, MMP13, TAB2, S100A13, CALCOCO1, SECISBP2L, TNFRSF11B, ABAT, FASTKD2, RASL11A, GART, OR51E2, CENPT, S100P, OSMR, SNAI3, GBX2, ZNF343, GPATCH2, PSMA2, SLC25A51, MCM2, TM9SF3, ODC1, ZNF780B, VPS37B, RIPK4, TM9SF4, PSME1, FLNA, IFIT1B, RRBP1, GXYLT1, KARS1, ZNF106, RNF5, COG7, TREX2, H2BC21, GDF2, OBSL1, SPTBN1, VDAC1, FSTL1, DCPS, ATP5MC2, TAF9B, HSPE1, BMPR1B, CTNNA2, NUFIP1, HPS4, GTF2H3, GM2A, NEU1, ANKRD18B, NRARP, TRIB1, NCAPD2, DENND1B, LUM, CCS, CYP8B1, TAF9, TENT5B, ZNF329

Column: 41467_2024_45902_MOESM10_ESM.xlsx-Tab3_GSEA_GMT_Gene_Set-Unnamed_256
Genes (83): FCHSD2, SNUPN, SYTL1, SLC25A3, CENPW, TYMS, FSTL3, MFAP5, TST, CRIM1, FBXO22, PJA2, PTBP2, GLA, TAOK1, KAT8, PGRMC1, SPTBN5, WARS1, MMP8, NTN1, TMBIM4, H2AX, UPF3B, CAV3, DNAJB14, TNPO1, ACO1, HDAC3, ALAS2, PRPS2, SAR1B, MCOLN2, SAMD9L, CTSV, RBMXL1, SLC38A1, TNFRSF1B, SELENBP1, TPD52L1, GRB10, IFNA10, F11, HTR7, RAPGEF4, XYLT1, SPTBN2, NDC80, CRLF3, GFRA4, NMRK2, PAPOLA, NDEL1, MYBL1, TMEM216, UCP1, GPM6A, ZNF331, COG8, OGA, ATP5IF1, PLD6, CRAMP1, TRIB2, NCF2, MAGEA11, TMEM117, TM9SF3, ZNF334, TMEM54, POLA2, SPRED2, PSMB1, MYRF, PLEC, TBX21, ITPRIP, PIM1, CHAF1A, RRBP1, COX5A, TRPV1, SAMSN1

Column: 41467_2024_45902_MOESM10_ESM.xlsx-Tab3_GSEA_GMT_Gene_Set-Unnamed_257
Genes (82): POLE3, SP110, NFYA, MMP9, SLC6A5, NUDT8, PSMB5, AHSA1, GSTM4, ACBD3, PPP1R16B, REEP1, EHD3, HIP1R, ALKBH7, PDE1B, NELL2, ACRBP, ZCCHC12, MYH7B, MT1F, PAX6, PTPRD, SETD7, ASAP1, NUP93, NUDT1, GFRAL, FUT8, RAB6A, NBPF14, CTPS1, ABLIM1, RPL6, HYI, TAF4B, ASPA, CEP131, IMMT, ACTR10, IFNA14, SCAND3, SELENOP, KIF11, TRIM27, GPM6B, PITPNC1, NUP43, TYRP1, AQP3, ZNF385A, TOP2B, ZNF346, LYPLAL1, COXFA4L3, DMXL2, SLC25A26, PHLDB1, ZNF664, ANXA2, APLP1, KLHL7, PIAS3, ZNF202, COPA, NKAPD1, PI3, TLCD2, FAM151B, MBOAT2, TTC39C, MSMO1, VAPB, YAF2, ATP2C1, TLR9, TAOK2, FBXO45, PTPN12, RANGRF, MGMT, FEZ1

Column: 41467_2024_45902_MOESM10_ESM.xlsx-Tab3_GSEA_GMT_Gene_Set-Unnamed_258
Genes (85): RNGTT, COQ3, GNG2, CHKA, STX3, FXN, ENO1, PKIG, ANAPC10, ATF3, SCUBE3, DMD, TAOK3, UBE2J1, CALHM2, MKI67, MRAP2, S100A1, LOXL1, IL6R, DUSP14, MAP3K6, MAGEA9, IFNA16, ID1, CCND1, ZNF544, TUBA3C, ZNF564, ZNF22, SLC28A1, SEZ6L2, ANO6, PDIA3, DMRTC1, CNIH4, PRDM2, BCL2L12, ADARB2, CRYGS, CEP152, COPB1, FGA, EBF1, NCOA3, TNFRSF13B, CTSS, PSMC2, GPNMB, WHR1, ZNF827, CTR9, MAPK9, TRIO, MMAA, TP73, ARID1A, TUBB3, TRIB1, CDK14, PAXIP1, LRIG1, ZNF44, EGR2, GH2, FZD2, IRS4, BMP3, CCNA2, B2M, CLCA2, NUMB, SFXN4, PTPRF, TPCN1, PIK3C2A, EPCAM, SEPTIN9, POLR1A, ASRGL1, CD55, SCAP, KIF23, ALDOA, CDK16

Column: 41467_2024_45902_MOESM10_ESM.xlsx-Tab3_GSEA_GMT_Gene_Set-Unnamed_259
Genes (81): NCAPG, RAMP1, DDOST, COPB2, TAOK1, CRCP, TSPAN13, RAB8B, SULF1, SLC3A2, PPAT, DNASE2, SGSH, GHRH, AP1AR, E2F5, FHIP2A, PSMC4, SACS, TLR5, SLC38A1, RPS6KA2, SCRIB, ELOC, PITX1, PHLPP1, GALNT1, CYP51A1, OBSCN, CRYZ, KPNB1, EDNRA, NCOA2, CIMAP1C, MRS2, FRAS1, ZNF529, TMEM217, GABARAP, CEP192, CHIT1, ATOH8, MTERF1, SIAE, PLA2G2C, PLCD4, SKIC3, RPIA, SCD, CYP27B1, FGB, MAPT, TGFB1, ATP13A2, DMXL1, TDRD12, ACAP3, NALF2, SLC12A6, EIF3F, MACROH2A1, GPR137B, CAMSAP1, KRT15, KANSL3, PCDHB11, ENPEP, ACTC1, IFNA17, FZD2, MSX1, EPHA2, CACNA1A, USP32, NMRK1, MCHR1, IDO1, SDHA, TULP4, UBA1, QDPR

Column: 41467_2024_45902_MOESM10_ESM.xlsx-Tab3_GSEA_GMT_Gene_Set-Unnamed_260
Genes (82): DYM, TSPAN3, MYO10, ZNF281, COPE, SHISA2, BCL2L1, GPC4, LRFN5, GALNT11, ARL4D, PRKD1, DESI2, RAB28, C8orf34, GHSR, OSBP2, SEMA3A, ARHGAP6, ZDHHC9, CRYZL1, KRI1, IFI27, ETS1, IDI2, CDC42, LAMP3, CREB5, NR3C2, SDF4, TGFB2, FBLN7, UBE2L6, QKI, ACVR1, SLC16A10, BICC1, PDE4DIP, R3HDM2, GATAD1, GPR143, SLC38A2, ZNF532, IFNA2, NAMPT, LRCH2, CHGA, GSX1, BHLHE41, KATNIP, IGFBP3, CDK6, FUBP1, POLR2D, PPIF, JAG2, PMAIP1, P2RY2, BUB1, PTMA, FN1, PLAU, HNRNPU, LANCL1, IL17D, OXR1, FKBP4, JCAD, TRIB1, ATPAF1, ALDOA, CCNB1, KCNN3, CDC45, TSSK2, PCNX3, CEP68, PROS1, PJA2, RNF216, ZNF530, ZNF649

Column: 41467_2024_45902_MOESM10_ESM.xlsx-Tab3_GSEA_GMT_Gene_Set-Unnamed_261
Genes (82): PDK4, SDR16C5, DACT3, PLB1, LRP8, L2HGDH, NNMT, PLEKHA5, ZBTB1, LRP2, PAK2, GET1, SLC35E1, HNMT, FADS2, HACD3, MAP2K3, KRABD4, KNSTRN, MBOAT2, PAM, FLAD1, MAN1C1, GPR153, MSTN, SLC46A3, TUSC2, ERH, TPM1, ADAR, TUBB2B, H1-6, NDUFB6, IL4I1, MYBL2, RPS25, TSSK3, COPG1, YPEL1, IFNA21, TGFB3, DLK1, VEZF1, RGS13, SLIT2, KITLG, DNAJB5, SMC5, GATAD2A, DMBT1, CSNK2A1, ZNF581, CLDND2, RNF115, CDC6, HMGB3, ADAM12, RAB39B, CHRNA3, ARHGEF6, MYOM2, TMEM158, SLC1A2, PATZ1, PRSS35, PPP1R13L, SEMA3D, KRR1, ADAM15, HDAC11, GSTO1, SIDT2, RANGRF, CCNT1, GDI2, IFI44, CEP85, CD59, UROC1, NES, CYP26B1, ADAMTS15

Column: 41467_2024_45902_MOESM10_ESM.xlsx-Tab3_GSEA_GMT_Gene_Set-Unnamed_262
Genes (80): ESRRG, FUT2, ZNF682, MLLT11, PLCB2, EIPR1, PSMD4, CSTF1, TTK, TRPM6, NCKAP5, RALBP1, NR1D2, TSSK4, F11R, ARF3, UGGT2, KATNBL1, HOMER3, PTPRE, PCDHB15, SLC38A1, PCDHB10, COPS2, PBXIP1, LMO1, KITLG, IFNA4, CAND2, TGFBR1, C1QL3, TFF2, GPR176, PPRC1, TXNIP, FNDC4, GADD45A, ZDHHC21, DNPEP, OLAH, USP49, SEC13, PLK1, GPR19, AP1B1, LARS1, H3C10, MICALL1, MKX, VRK1, GJA10, FLI1, ENPP1, IFI44L, ARHGEF10, ISL2, AP5M1, MICALL2, RAPGEF4, SEMA3E, HPCAL1, TBC1D3B, FLT1, CHST8, SH2D3A, COX8A, SH3BGR, SLPI, APOBEC3G, ECT2, USP26, CEP97, SLC22A3, SIPA1L2, GBE1, PDZK1IP1, SAC3D1, SLC24A4, HDGF, PEG3

Column: 41467_2024_45902_MOESM10_ESM.xlsx-Tab3_GSEA_GMT_Gene_Set-Unnamed_263
Genes (80): ALDH6A1, MAB21L1, GHR, THNSL2, TSSK6, GJA8, GBP3, MSX1, TUFT1, PLD4, NELL2, ADGRG1, NDRG1, PCDHGA6, MICAL2, IKBIP, SLC30A2, MAPT, GATB, CSTF3, LAS1L, PIPOX, RANBP10, NSUN2, ATP6V0E1, COQ2, FGF23, COPS3, MYBL2, DDX54, TNS3, G3BP1, USP29, PML, ARL9, CIMAP1A, PPP1R1A, IFNA5, CCNL1, CDK2AP1, PRICKLE1, PGR, TCEA1, DHFR, TNPO1, RASSF3, ZNF84, IFITM1, CCDC71, SH2D3A, CFAP20, ARL4C, SNRPB, CBX4, GOLGA8A, NEO1, MZF1, SEC22A, NFYB, FOSL2, DUSP7, RGP1, AHSA1, IFI16, DKK2, SLC20A2, TGFBR2, DIPK1A, KMT5A, CHD7, APH1A, SCD, PKN2, TAOK3, IFI6, TOB2, TRIM10, UCP3, ALCAM, KANK4

Column: 41467_2024_45902_MOESM10_ESM.xlsx-Tab3_GSEA_GMT_Gene_Set-Unnamed_264
Genes (77): PLEKHO1, IFNA6, SARAF, SEC24D, IFIT1, PARP3, NLRP3, SGCG, CRIM1, LONP1, COX7A2, PTDSS2, SLC26A7, MAF1, AMD1, GPRC5B, SSBP2, RTN4RL2, TK1, MMP1, SPNS2, COPS4, GCA, NAV2, PCYOX1, RYK, ABCB6, LSM7, WASF1, ZNF853, UGT2B10, APOBEC3B, DCTN2, MOXD1, G2E3, PSMD2, SH3TC2, ACAT2, MAGEC1, GK2, ADAM10, ERLN, HDAC7, SKP1, OLIG2, MCM3, ZNF644, NFATC3, MIDN, HNRNPA3, ADAMTS13, RBL1, MEOX1, PIGK, TRIM46, MYC, RRAD, CGNL1, CFDP1, PNO1, ITPKB, MT1A, PAPLN, XK, IL13RA1, HS3ST1, PRIM2, GYPC, TTK, TNF, CGREF1, RASSF4, FBXO31, NINJ1, SP5, GRIN2D, HSD17B7

Column: 41467_2024_45902_MOESM10_ESM.xlsx-Tab3_GSEA_GMT_Gene_Set-Unnamed_265
Genes (79): PLIN2, SH3TC2, TIMCC, RBM8A, GRAMD4, NGFR, SPTSSA, GDE1, TNFSF13B, ADGRL3, GRIN1, DUSP5, SF3A3, AGBL5, PHLDA2, COPS6, SUPT16H, TTC14, LTC4S, PIN4, PEBP1, TNFRSF12A, PRKCE, LRR1, CHST14, IFNA7, GNAQ, CTDSPL2, CAMTA1, PALLD, VEGFC, TNPO2, G3BP1, ZP3, CLTC, IFITM1, INHBE, BICDL1, HAUS8, MAN1C1, ITGB7, CAPN2, MAX, NF1, PDE4B, PDLIM7, DIP2B, CIT, PRRC2B, GKN2, CFL1, SEC61A1, SEMA6A, ANK3, VRK1, PAPPA, ZNF530, METTL3, DOCK4, TEX19, BTD, PNMA8A, SPOCK3, LARP6, POLR2A, XPNPEP2, MYRF, N4BP2L2, AKIRIN2, VAMP1, TEAD3, SLC35H1, TTN, TNFRSF1A, LRIG3, RBM11, MAFA, RRBP1, SGCD

Column: 41467_2024_45902_MOESM10_ESM.xlsx-Tab3_GSEA_GMT_Gene_Set-Unnamed_266
Genes (79): CTH, THAP12, COPS8, EFHC1, DUSP5, FOXE1, PIK3R1, RDX, NCAM1, PLA2G4C, TMEM62, VAV3, GCA, HS6ST2, IGFBP3, SULF1, GAS2, GDPD5, B4GALT2, SH3TC2, IFNA8, TAMALIN, TUSC3, POMT2, LBH, ADD1, RFX6, SEC62, TLR4, MCMDC2, THOC3, AMH, SFRP2, DNAJC27, GLRA1, PHKA1, SLC35D2, CHPF, PEAK1, TWF1, CHAF1A, PPP1CC, RAB4A, EXOG, PABPC1, UTP14C, PAX9, EDEM1, ADD2, KIF2C, NKX2-2, ADSS2, RBPJ, DFFB, GSTA5, TAFA2, RPS11, LSG1, CORO1B, PFN2, SERP1, SEC24D, FOXO1, KCNJ12, HDAC3, WDR81, ONECUT2, PLXNB2, ZC4H2, RNF6, RPS20, NOL3, SLC22A15, TADA3, GCLM, ARMC6, RNF181, TP53, PCDH20

Column: 41467_2024_45902_MOESM10_ESM.xlsx-Tab3_GSEA_GMT_Gene_Set-Unnamed_267
Genes (80): CEP55, GREB1, BIRC2, CTHRC1, ERCC6L, PNMT, SCML1, ZEB2, ZNF664, PRMT5, EMC8, HOMEZ, GEM, ANP32E, GSTM4, GLRA2, SOX7, MAPK1IP1L, GUCD1, MSX1, SEC63, ANXA11, TRAF1, IFNB1, EMC9, CDK9, UBFD1, PSME4, GABARAPL1, IGFBP6, HAVCR2, PCGF5, SH3TC2, CTPS1, UBE2H, JAG1, CEACAM7, TRAF2, CBR3, SHMT2, SOD2, TBC1D4, BLMH, GFM2, MRPL4, MT1X, RGS17, PRTFDC1, MBD4, SLC38A7, MRPS12, PCDH17, PRICKLE3, EID2B, PACSIN2, BLM, COPZ1, WSCD1, CHAF1B, PHLDA1, CALHM6, VEGFA, PLAUR, RXYLT1, ATCAY, RARG, ZNF521, ID2, GDF7, PFDN4, PNO1, REG4, NBPF1, GNAS, NLGN4X, RRM2B, EXD1, TXK, USP39, LSM11

Column: 41467_2024_45902_MOESM10_ESM.xlsx-Tab3_GSEA_GMT_Gene_Set-Unnamed_268
Genes (78): REPIN1, AGFG1, LRATD2, PRPF4, GLT6D1, VLDLR, PRR13, PLCG1, SRGAP1, HIPK1, SHISA3, CDKN1B, TRAF6, LSM12, RNF11, PGBD4, CTSC, OS9, PDK3, ZNF614, FUT3, SLC40A1, ZNF629, SELENOK, TFEC, RALGDS, BAALC, LSM14B, MORC4, NOS1, PURB, UNC5B, PIGM, LRP1, ETV3, ZSCAN5B, MAN2A1, CFLAR, HOXC6, SEMA3G, STX4, TYK2, GFPT1, RAD51AP1, MLLT10, HJV, CHCHD1, TRIM31, CARF, IFNK, FAM107B, PPARG, MTHFD1L, PLAAT1, IFNAR2, MTMR1, TBCA, IFIT1, PLEKHA5, VPS4B, GEMIN5, SEMA6B, MYH10, COQ3, LDLRAD3, SPC24, CACNB4, EGR1, CDC42EP4, LSM14A, SMAD7, MESP1, RRP1B, PRKAR1A, ARAF, IER3, EML4, IGFN1
